Paper: PMC2853084
Source: Rummagene, which extracts columns of genes from supplementary tables. Genes are given as human symbols even where the study used another organism, and not in the table's order.

Column: main.nxml--Matrixin
Caption: a plate shaker at room temperature prior to addition of substrate at Km, (see **Table I**)  The ability of M503902 to inhibit purified full-length recombinant human MMPs (expressed in bacculo virus) was determined against synthetic peptide substrates, (substrate concentration at Km)IC50 mean ± S.E.M (n=)MMP-13MMP-1MMP-2MMP-3MMP-7MMP-8MMP-9MMP-12MMP-14MMP-19
Genes (8): MMP14, MMP3, MMP7, MMP8, MMP12, MMP13, MMP2, MMP9
